Source: Rummagene, which extracts columns of genes from supplementary tables. Genes are given as human symbols even where the study used another organism, and not in the table's order.

Genes (48): ADAR C6 CCL2 CCR2 CCR5 CD2 CD209 CD40LG CLEC5A CTLA4 CXCL10 CXCL8 CXCR3 G6PD HLA-DQA1 HLA-DRB1 ICAM1 IDO1 IFIH1 IFITM3 IL10 IL10RA IL12B IL17A IL4 IL6 IRF1 IRF7 JAK1 LIF MBL2 MICB NOS2 NOS3 OAS1 OAS2 OAS3 RNF2 STAT1 TIRAP TLR2 TLR3 TLR4 TLR7 TLR8 TLR9 TNF VDR
Column: 41598_2025_Article_88095.nxml-Table_3-Genes

Genes (55): ABCB1 ABO ACKR1 ADCY9 ADGRE1 ADORA2A ADORA2B ADRB2 ATP2B4 CD14 CD36 CD37 CD40LG CFB CFTR CR1 DERL3 FOXO3 FREM3 GBP7 GNAS GRK5 HBB HLA-F IL13 IL17RD IL17RE IL18 IL20RA IL22 IL5 IRF1 KIF3A LTA MARVELD3 NOD1 PECAM1 PRRC2A RAD50 RTN3 SCO1 SLC22A4 SLC22A5 SLC40A1 SLC44A4 SOWAHA SPTB STAT6 TLR1 TLR5 TNFRSF18 TPI1 TRAT1 TRIM5 USP38
Column: 41598_2025_Article_88095.nxml-Table_4-Malaria

Genes (60): ANPEP CASP3 CCL3 CD274 CD28 CD40 CD58 CD80 CD81 CD86 CLEC4C CLEC4M CREB3L1 EIF2AK2 FADD GZMA GZMB HLA-DPA1 HLA-DQA1 HLA-DRB1 ICOS ICOSLG IDO1 IFI27 IFIH1 IFIT1 IFIT2 IFITM1 IFITM2 IFNB1 IFNGR1 IFNGR2 IL10RA IRAK4 IRF3 IRF5 IRF9 JAK2 MX1 NFKB1 OASL PDCD1 PLAAT4 PRF1 PRKRA PTX3 RFC1 RNASEL SAT1 SCN1A SOCS1 SOCS3 STAT2 TBK1 THAP12 TICAM1 TNFSF14 TRAF1 TRAF6 TRAM1
Column: 41598_2025_Article_88095.nxml-Table_4-WNV_disease

Genes (28): CAPN3 CHD4 COL2A1 COL4A2 CRB1 CXCR1 DISP3 DNM2 FBN2 FGFR3 FLNB HLA-G IFNAR1 KMT2A LILRB1 LILRB2 LMNB2 MDM2 PTGS2 RYR1 SHH SPG7 TFRC TNXB TP53 TREM1 VEGFA ZNF423
Column: 41598_2025_Article_88095.nxml-Table_4-ZIKV_disease

Genes (9): BAK1 CXCL11 CXCR3 GYPA IFNL1 IL6R PLEC RXRA TAP1
Column: 41598_2025_Article_88095.nxml-Table_4-DENV_disease

Genes (5): COMP CRP IL1RN MIF SMOC1
Column: 41598_2025_Article_88095.nxml-Table_4-CHIKV_disease

Genes (13): CD209 COMP CRP IL1RN IL6 MIF MYD88 OAS1 OAS2 OAS3 TLR3 TLR7 TLR8
Column: 41598_2025_88095_MOESM1_ESM.docx-0-Genes

Genes (12): CCL2 CCR2 CCR5 CD209 IFNG IL10 IL12B MMP9 TLR3 TLR7 TLR9 TNF
Column: 41598_2025_88095_MOESM3_ESM.docx-0-Genes

Genes (15): CD274 CHIT1 CTLA4 CYBA IL10 IL10RA IL10RB MBL2 MMP2 MPO NCF2 PDCD1LG2 SLC11A1 TLR2 TLR4
Column: 41598_2025_88095_MOESM4_ESM.docx-0-Genes

Genes (67): ABO ACKR1 ADCY9 ADGRE1 ADORA2A ADORA2B ADRB2 ATP2B4 C6 CD14 CD36 CD37 CD40 CD40LG CFB CFTR CR1 DERL3 FCGR2A FREM3 GBP7 GNAS HBB HSPA1B ICAM1 IL10 IL12A IL12B IL12RB1 IL13 IL17RC IL17RD IL17RE IL1A IL1B IL20RA IL22 IL4 IL4R IL5 IRF1 KIF3A LTA MARVELD3 NOD1 NOS2 PECAM1 PRRC2A RAD50 RTN3 SCO1 SDC1 SLC22A4 SLC22A5 SLC40A1 SLC44A4 SOWAHA SPTB TIRAP TLR1 TLR4 TLR5 TLR6 TLR9 TPI1 TRIM5 USP38
Column: 41598_2025_88095_MOESM5_ESM.docx-0-Genes

Genes (9): ALDH2 IFITM3 IL6 MAVS RIGI TICAM1 TLR3 TLR7 TLR8
Column: 41598_2025_88095_MOESM6_ESM.docx-0-Genes

Genes (71): ANPEP CASP3 CCR5 CD2 CD274 CD28 CD58 CD80 CD81 CD86 CLEC4C CREB3L1 CTLA4 CXCL10 EIF2AK2 FADD FAS FCGR2A GZMA GZMB HLA-DPA1 HLA-DQA1 HLA-DRB1 ICOS IDO1 IFIH1 IFIT1 IFIT2 IFITM1 IFITM2 IFITM3 IFNB1 IFNG IFNGR1 IL10 IL10RA IRAK4 IRF1 IRF5 IRF7 IRF9 JAK1 JAK2 MBL2 MYD88 NFKB1 OAS1 OAS2 OAS3 OASL PDCD1 PDCD1LG2 PLAAT4 PRF1 PRKRA PTX3 RFC1 RNASEL SCN1A STAT1 STAT2 TBK1 THAP12 TIRAP TLR3 TLR9 TNF TRAF1 TRAF6 TRAM1 VDR
Column: 41598_2025_88095_MOESM7_ESM.docx-0-Genes

Genes (19): ADAR APOBEC3A CGAS HPSE IDO1 IFI6 IFIH1 IFITM3 IRF1 IRF7 LY6E NAMPT RIGI RTP4 TBC1D20 TBC1D5 TENT5C TMEM41B VMP1
Column: 41598_2025_88095_MOESM8_ESM.docx-0-Genes

Genes (45): C6 CAPN3 CCL2 CCR2 CCR5 CD209 CHD4 COL2A1 COL4A2 CRB1 CXCL10 CXCL8 CXCR1 DISP3 FBN2 FGFR3 FIG4 FLNB IFNAR1 IL10 IL12RB2 IL4 IL6 KMT2A LIF LILRB1 LILRB2 LMNB2 MDM2 MICB NOS3 PTGS2 RNF213 SHH SPG7 SYT2 TLR3 TLR4 TLR7 TNF TNXB TP53 TREM1 VEGFA ZNF423
Column: 41598_2025_88095_MOESM9_ESM.docx-0-Genes

Paper: PMC11775262
